Paper: PMC4586796
Source: Rummagene, which extracts columns of genes from supplementary tables. Genes are given as human symbols even where the study used another organism, and not in the table's order.

Column: cancers-07-00863.nxml--Genomic_Context_Host_Genes
Genes (9): ATF2, ATP5MK, GPC1, HOXC6, KIAA1217, LIN7A, MYH7B, NSRP1, PRKG1
